Paper: PMC10806268 (part 129 of 167)
Source: Rummagene, which extracts columns of genes from supplementary tables. Genes are given as human symbols even where the study used another organism, and not in the table's order.

Column: mmc5.xlsx-h_all_v2022_1_Hs_symbols-Unnamed_611
Genes (290): A4GNT, ACADL, ACTR8, ADAM20, AKAP5, ANO3, ANXA8, APCS, APOBEC1, APP, AREG, ARF1, ARG2, ARHGAP4, ARHGEF3, ARMC9, ATF4, ATP2B4, ATP5F1A, ATP6V1G3, ATP7B, ATR, B3GALNT1, BAG2, BAIAP2L1, BANP, BBIP1, BBS4, BBS7, BCAP31, BCCIP, BCL2L1, BHLHE22, BMP5, BPHL, BRCA1, C1D, CACNG1, CALM3, CAPN3, CASP5, CBLB, CCDC62, CCK, CCNK, CD177, CD28, CD3E, CD74, CENPP, CHD7, CHMP1A, CIDEA, CLCA2, CLRN1, COMMD9, CPNE1, CTR9, CXCL11, CYP2W1, CYP7B1, DAZ3, DCLRE1A, DCLRE1B, DCLRE1C, DDX41, DDX60, DKK3, DLGAP5, DNAJA1, DPP10, DRAXIN, DRG1, DTNBP1, EHD2, EIF4A3, FBXL17, FBXW5, FERMT1, FSCN1, FZD9, GCNT3, GEN1, GFUS, GID4, GJC3, GNAI1, GPER1, GPIHBP1, GPR3, GPR35, GRB2, GRK6, GRN, GSK3A, GSTA1, GTF2B, GZMH, H1-2, HAP1, HAS3, HEPHL1, HES5, HFE, HNF4A, HNRNPK, HOOK2, HOXA1, HOXD9, HS2ST1, HSPA1A, HSPA1B, HSPA5, HTR1A, IFNG, IKBKB, IL15RA, IL23A, IL7, INCENP, ING2, INSR, IRAK1, IRX3, ISL1, ISLR2, JPH1, KANSL2, KCNE2, KCNK17, KIF13A, LAMA2, LAMB1, LAMTOR1, LARGE1, LCK, LGALS3, LRP1, LRP12, LTBP1, MAGEA10, MAL, MALRD1, MAP2K4, MAP3K5, MAPK1, MAPK8, MARCHF2, MECP2, MED8, MEIOC, MKKS, MPHOSPH8, MRPS14, MRPS34, MT-ND4L, MTHFR, MVB12B, MYCN, MYD88, MYDGF, MYH7, MYO18B, MYOD1, NACA2, NAV3, NDRG3, NDUFC2, NHERF1, NKX6-1, NLRC4, NOLC1, NOTCH1, NPM1, NPPA, NR4A2, NTRK2, OR2B3, OR2T8, OR4K15, P2RX1, P4HA2, PAFAH1B1, PAIP2, PAK3, PBX2, PCDHA3, PCID2, PDZD7, PFKFB4, PIGC, PIGR, PIH1D1, PIM1, PIP4K2C, PITX3, PLAUR, PPARG, PPIL1, PRAMEF10, PRDX2, PRKAG3, PSEN1, PSEN2, PSMA3, PTCH1, PTEN, PTGS2, PTK6, PTPN6, PTPRC, RAB5C, RAC2, RAD51C, RASSF2, REST, RND3, RNF112, RPL4, RPS6, RTRAF, RXRA, RYR2, SAXO6, SCARF2, SCN9A, SELENOS, SEPTIN7, SFI1, SHB, SLC22A1, SLC2A10, SMARCD1, SMYD3, SNRNP70, SNX3, SOCS3, SOX1, SOX10, SSTR3, ST3GAL2, ST6GALNAC5, STING1, STRA6, TACR2, TARM1, TBX21, TCHP, TIGAR, TJP3, TLR8, TLX2, TMC3, TMEM106B, TMEM119, TOP3A, TPM4, TRAF3, TRIM27, TRIM39, TRIM54, TRIO, TRPV1, TSEN34, TTK, TWF1, UBE2D1, UCK1, UGT1A3, UQCRFS1, UROS, USF1, UVRAG, VAMP2, VGLL4, VPS4B, VTN, WDR33, WDR76, WEE2, WT1, XIAP, YES1, YTHDF1, ZBTB48, ZC3H12A, ZNF350, ZNF705A, ZNF750, ZP4

Column: mmc5.xlsx-h_all_v2022_1_Hs_symbols-Unnamed_612
Genes (291): A4GALT, AADAT, ACBD7, ACER2, ADAM8, ADAM9, ADARB1, AHI1, ALPK1, ANAPC5, AP2A1, AP4M1, APBA3, APOBEC1, APOC1, ARID1B, ARL2, ARRB2, ASAP1, ASB2, ATG3, ATP2A2, ATP2B4, ATP4A, ATP6V1E1, ATP7A, B2M, B3GALT2, BCAS3, BCL2L2, BCLAF1, BFAR, BHLHE41, BMP8A, BNIP3, C4A, CACTIN, CALR, CAPG, CAPN2, CAPNS1, CARD9, CASP6, CBX4, CCN3, CCND1, CD300LB, CDC27, CDK5R1, CDK5RAP1, CFAP100, CFAP298, CFAP97, CHRFAM7A, CHURC1, CKAP5, COL5A3, CTU2, CXCL5, D2HGDH, DAZ2, DLEC1, DNAJA1, DNAJC6, ENDOV, ENOX1, EPN1, ESPL1, ETAA1, EZR, FAM3B, FAS, FGF18, FTMT, FURIN, GIT1, GNAI2, GPR33, GPR37, GRB7, GRHL2, GSK3B, GSTM1, GZMA, H1-3, H3-5, HCFC1, HCN3, HDAC4, HDGFL2, HES7, HLA-DRB1, HOXA2, HRAS, HRG, HSPA1A, HSPA1B, HSPA8, HSPA9, HTR1B, IDO1, IFI27, IFIT2, IFNW1, IFT140, IFT46, IL17A, IL24, IL7R, ILK, INPP5J, INSM1, INSRR, INTU, ITGA6, JAM3, JUN, KCND1, KCNIP2, KCNK13, KIF16B, KIF1A, KLF4, KLK3, LAMA3, LAMA5, LAMB2, LAMC1, LAMTOR4, LCK, LCP1, LGALS9, LRP2, LTF, LYAR, MACO1, MAGEA11, MAP2K1, MAPK3, MAPK9, MAPT, MARCHF1, MARCHF7, MBNL3, MED1, METTL18, MIP, MKNK2, MNX1, MSH2, MT-ND5, MTRES1, MYF5, MYH9, MYOZ1, NABP1, NAP1L2, NAV1, NCAPH2, NCBP1, NCF1, NDRG3, NDST1, NDUFS1, NEK11, NHLRC3, NME2, NOP53, NPPA, NR4A3, NTN1, NTRK3, NUDT12, NUSAP1, ODF2, OPRK1, OR13C5, OR2J1, OR2T3, OR8J3, P4HA3, PARP16, PAX6, PBK, PBX3, PCDHA2, PCIF1, PDCL3, PDGFC, PFKL, PGAP6, PHIP, PKD1, PKD1L3, PLAC8, PLCG1, POC1B, POLR2J3, PPP1CA, PPP1CC, PRMT2, PRR5, PSMA4, PSMD10, PSMD2, PTGES, PTK7, PTN, PTPRJ, PTPRQ, PYCARD, RAB11A, RAB43, RAB7A, RAB8A, RABEP1, RAD21, RAP2C, RARA, RECQL5, RFX3, RGS2, RHOD, RIMS2, RNASE10, RNF125, RNF175, RPL10A, RPL5, RTN1, RTN4, RXRB, S100A8, SCNN1B, SECISBP2, SEL1L, SFRP2, SHH, SIAH2, SLC28A3, SLC29A2, SLC4A5, SLC9A1, SLITRK6, SLMAP, SMARCD2, SNTA1, SOX2, SPECC1, SPG7, SPHK2, SPRR2G, SRP19, SRSF9, SSTR4, STK24, STYX, SVBP, SYT10, SYT8, TAB3, TACR1, TAS1R2, TAS2R42, TEC, TFDP1, TMBIM6, TOX3, TP53, TPT1, TRIB3, TRPC5, TTI1, TTN, UBE2C, UBE2D2, ULBP2, UQCRH, USF1, USP18, UTRN, VAPA, VCL, VTN, WASF1, XBP1, ZAP70, ZC3HAV1, ZFYVE1, ZGRF1, ZNF304

Column: mmc5.xlsx-h_all_v2022_1_Hs_symbols-Unnamed_613
Genes (287): ABI3, ACSM4, ACTB, ACTN1, ACTN2, ANAPC7, ANP32A, APEX1, APP, ARHGAP35, ATP2A2, ATP2A3, ATP2B4, ATP4B, B3GALT1, BCAS3, BDNF, BMAL1, BMI1, BMP6, BNIP3L, BPHL, C4B, CACHD1, CACNA1A, CALR, CAPS, CCDC120, CCKAR, CCL1, CCL3L3, CCT3, CD207, CD63, CDC25C, CDC73, CFAP43, CFAP91, CFAP97, CNTN2, CX3CL1, CXCL16, CXCL8, DBX2, DCAKD, DDX50, DNAAF3, DOK4, ECE2, EIF2AK2, EIF4A3, EIF6, ENPP1, ENPP7, EPN3, ERO1A, EXOC4, FFAR4, FGF16, FMN2, FOXJ2, FSCN3, GLI1, GNAI3, GNPAT, GOLGA8R, GPC3, GPR150, GPR52, GRB10, GRIK2, GRM6, GSTM2, GSTP1, GTF2H5, GZMB, H1-4, HAO1, HCLS1, HGF, HGS, HLF, HMGA2, HMGB1, HNRNPAB, HOXA3, HOXB3, HSD11B2, HSP90AA1, HSPA1A, HSPA1B, HSPB1, HTR2A, HTR7, IDE, IFIT3, IFNK, IGF1, IGF2R, IGL, IKBKB, IL18, IL25, INSR, IRF1, IRS1, IST1, JUNB, KCNAB1, KCND2, KCNK12, KDM2B, KDM4A, KIF15, KIF1A, LAMB2, LAMC2, LDLR, LHX1, LILRA5, LIMK2, LMBR1L, LPCAT1, MAGEA12, MAGI2, MAJIN, MAP2K2, MAP2K5, MARCHF5, MARK4, MDM4, MELK, MEN1, METTL16, MICAL1, MIEN1, MIXL1, MRPL37, MRPL47, MRPS28, MSN, MT-ND6, MTA3, MYF6, MYH11, NAA10, NAAA, NAF1, NAGPA, NCK1, NDUFS2, NEU1, NOD2, NODAL, NOVA1, NR1D1, NR2C1, NRDE2, NVL, ODAM, OPA1, OPN4, OPRM1, OR10R2, OR2J3, OR52E5, OR5T3, OR8J2, OSBPL2, P4HTM, PA2G4, PACC1, PAK1, PARL, PARP9, PCDHA1, PDC, PDX1, PELI1, PELI2, PFKM, PITPNM3, PKD2, PKM, PLA2G10, PLOD1, PLPP7, PNLIP, POF1B, POLR1E, PPM1B, PPP1R14D, PPP5C, PRKAA1, PRMT1, PSMA5, PSMD2, PTPRB, PTPRN, PXYLP1, RAB3D, RAD51B, RALA, RAP1B, RASIP1, RB1, REC8, RELA, REPIN1, REPS2, RHOG, RHOJ, RNF114, RNF175, RNF180, ROCK2, RPL6, RPS26, RTP2, RXRG, S100A10, SCARA5, SELENOK, SFRP1, SHANK1, SHC3, SHTN1, SIGIRR, SKIL, SKP1, SLC12A9, SLC27A1, SLC35D3, SLC39A8, SLC9A1, SLIT2, SMAD4, SMARCD3, SNCA, SNTB1, SNX12, SNX16, SOX17, SOX3, SPIN2A, SPOCK3, SPTA1, SRP54, SSTR5, STAC2, STX19, SUFU, TF, TFE3, TLR7, TMC3, TMEM203, TMEM95, TMUB2, TNFAIP6, TNFRSF14, TREM2, TRPA1, TRPM1, TTLL4, TTN, TUBG1, UBA52, UBA6, UBE2E1, ULBP1, ULK2, USP27X, USP47, VCAM1, VDAC1, VIM, VPS18, VWC2, WDR48, WNT1, WNT3A, WRAP73, XDH, XIAP, ZBTB16, ZC3H12A

Column: mmc5.xlsx-h_all_v2022_1_Hs_symbols-Unnamed_614
Genes (290): ABCD4, ACD, ADAMTSL2, AFG2B, AGRN, AHDC1, AHNAK, ANGPT4, APBB1, APOA1, APOE, APOF, AQP8, ARHGAP30, ARHGEF7, ARID4A, ATG16L1, ATP5F1A, ATP6V0A4, ATP6V0E1, BIRC2, BIRC5, BOK, BRINP2, BRSK1, C5, CABP4, CACNA1B, CALR, CAPZA1, CCDC187, CCDC61, CCL2, CCNF, CD180, CD4, CEP290, CEP85, CIAO3, CLEC4G, COQ8B, CRB2, CRNN, CRPPA, CTAGE6, DAZ4, DCAF1, DCXR, DDIT3, DEF8, DEFB103A, DISP1, DOCK5, DPF2, DTD1, DYNC1H1, DYSF, DYTN, EAF2, EFHC2, ELOVL3, EMILIN2, ENPP2, ERGIC2, EZR, FAS, FBLIM1, FEZ1, FRMD7, FSCN1, FTO, GCNT3, GLI2, GLS2, GNAL, GNB4, GNG2, GPAA1, GPR39, GRAMD1A, GRHL1, GRN, GSTO1, GUCY1A2, GZMA, GZMM, H1-5, H3-7, HDAC1, HECW2, HES1, HIF3A, HMGB1, HNRNPD, HOPX, HOXA4, HSF1, HSP90AB1, HSPA1B, HSPA5, HTR2C, IDH1, IFITM2, IFNB1, IFNG, IGLL1, IK, IL26, IL2RA, IL9, ILK, INAVA, INSRR, IQGAP1, IRF1, ISLR, JPH1, JUND, JUP, KALRN, KCND3, KEAP1, KIF23, KIF4B, KNL1, LASP1, LBP, LETM1, LHX2, LIF, LIN7A, LMOD3, LPCAT4, LPGAT1, LYN, MAFB, MAGEB1, MCM10, MET, MFN2, MME, MRPL51, MSH6, MT1G, MTTP, MYH3, MYL2, MYO18B, MYO1E, MYOT, NANOS2, NDFIP1, NDUFS3, NELFCD, NEU2, NHLRC1, NLE1, NME5, NOS1, NOS1AP, NOVA2, NPR3, NR1D1, NR2C2, NRAS, NRBP1, NRG1, NRXN3, NSFL1C, NUCLEOLIN, ONECUT1, OR11H7, OR14J1, OR2T29, OR2V2, OR51G1, OTC, PABPC3, PADI6, PAMR1, PARN, PAWR, PDF, PELI1, PFKP, PIH1D1, PINK1, PJA2, PKD1L3, PKHD1, PKP1, PLEKHB2, PLOD2, PMAIP1, PML, PNLIPRP2, POLD1, POLD4, PON1, PPP2R3C, PPP3CA, PRKCA, PRL, PRNP, PSMA6, PSMB2, PTGIS, PTN, PTPN11, PTPRC, PTPRN2, RAB1A, RAB8A, RAG2, RAN, REC8, RELL2, REPS2, RNF26, RNF31, ROBO1, RPL37A, RPL7, RTP4, S100A5, SAXO6, SCAPER, SCN1B, SEMA3E, SEMA5A, SERPINA5, SETD2, SFRP2, SLAMF8, SLC11A2, SLC13A3, SLC39A10, SLC39A5, SLC8A2, SMARCE1, SNTB2, SOHLH2, SORL1, SORT1, SPHK2, SPTAN1, SPTBN4, SRC, SRPK1, SRR, ST3GAL1, ST8SIA2, STAC2, STARD3NL, STAT1, STT3A, SYBU, TBC1D25, TBC1D7, TBC1D8B, TBX21, TFAP2B, TFRC, TMEM53, TMOD2, TNFRSF18, TOMM70, TPTE, TRADD, TRAPPC11, TRIB2, TSC1, TTI2, TXN, UBAC2, UBAP1L, UBE2I, UPB1, USP37, VDAC2, VDR, WASF2, WDPCP, WDR48, WNT2, WRN, YWHAZ, ZFHX3, ZNFX1, ZP3

Column: mmc5.xlsx-h_all_v2022_1_Hs_symbols-Unnamed_615
Genes (290): ACP6, ADAM19, ADIPOR1, AKAP6, AKIRIN1, ALDH18A1, AMPD3, ANXA1, ANXA8L1, APLP1, APOA2, APOD, ARF4, ARHGAP32, ARHGAP4, ATL1, ATM, ATP2A3, ATP2B1, ATP5PF, ATP8A2, ATR, BAD, BBS2, BCR, BCS1L, BIRC3, BMERB1, BMP7, BOK, BRSK2, CACNA1C, CALCOCO1, CAMK4, CAPZA2, CASP8, CCDC3, CCDC39, CCDC68, CCDC88A, CCL3, CD7, CDC34, CERKL, CHAMP1, CHSY3, CLN6, CLOCK, CNTNAP1, CPNE1, CRTAM, CUL7, CUZD1, CWC15, CXCL14, CXCR2, CYTH3, DCAF1, DCPS, DCTN2, DDX54, DEPTOR, DERL1, DNAJA1, DNAJC1, DPF3, DPM1, DPM3, DST, DUSP22, ELL3, EML6, ERBB2, FAM149B1, FASTKD3, FBXW4, FFAR1, FGFRL1, GEMIN4, GIT1, GLI3, GNAO1, GPR148, GPR34, GPS1, GRID2IP, GUCA1A, H1-6, H2BC18, H2BC5, HAMP, HDAC2, HMGB2, HNRNPL, HOXA5, HOXC8, HSBP1, HSP90AA1, HSPA1L, HTR1B, IDI1, IFI16, IFNG, IGF2, IHH, IKBKB, IL1B, IL2RB, IL3, IL3RA, IL6, INHA, INTS3, IRAK1, IRF2, ITGA1, ITPR1, KCNA5, KCNH7, KCNT2, KDR, KSR1, LAMP1, LAPTM5, LAT, LGALS3, LIG4, LPL, LRP12, LY96, MAGEB2, MARCHF7, MBL2, MED12, MEN1, METTL14, MGST1, MOAP1, MRAP, MRPL30, MYB, MYEF2, MYH6, MYL3, MYO6, MYOD1, NDUFA1, NDUFAB1, NDUFAF4, NDUFV1, NF2, NFE2L2, NHERF1, NOP10, NOTCH1, NPPB, NRXN1, NSMCE2, NTNG2, NUDT19, OPRK1, OR10C1, OR11H4, OR2S2, ORC1, OTC, OXR1, OXT, P2RX1, PANK2, PAPPA, PARD6B, PCDH11Y, PCID2, PCYT1A, PDCD4, PDE2A, PDPK1, PI15, PIP4K2B, PIWIL1, PKNOX1, PKP2, PLA2G1B, PLAAT3, PLEKHA1, PLPPR4, PLSCR1, PMEPA1, POMC, PON3, PPP2R3C, PPP3CC, PRKCA, PRLR, PSMA7, PTN, PTPN3, PTPRJ, RAC1, RANBP2, RARA, RASIP1, REST, RGS21, RHEB, RMDN1, ROS1, RPGRIP1, RPL12, RPL7A, RPTOR, RSPO3, RTN4, S100B, SAFB, SAR1A, SART3, SCN4B, SELE, SEMA6D, SGCB, SH2D1A, SH3KBP1, SHC1, SKP2, SLC17A7, SLC30A5, SLC39A10, SLX1A, SMAD7, SMG9, SNX6, SOX2, SOX9, SPAG9, SPHK2, SPIRE1, SPTB, SPTBN5, SRC, SRPK2, STAB2, STAC2, STAR, STAT3, SUSD4, SYCP1, SYNC, SYNGAP1, TAX1BP3, TCAF1, TFAP2E, TFCP2L1, TFR2, TGFB1, TH, TIMD4, TMEM38A, TNFRSF11A, TRAF1, TSN, TUBA4A, TXNDC5, TXNRD1, UBB, UBE2E2, UBE2L3, USP34, USP44, VDAC3, VEGFA, VEZF1, VIM, VPS37C, VPS4B, VRK1, WIPI1, WNT5A, WRNIP1, WWC3, XIAP, XRCC2, XYLB, ZDHHC1, ZDHHC21, ZMIZ1, ZNF710, ZNRF2, ZRANB1

Column: mmc5.xlsx-h_all_v2022_1_Hs_symbols-Unnamed_616
Genes (289): A2M, ACO1, ACSF3, ACVRL1, AGBL4, AHI1, AIDA, ANAPC1, APOA4, APOB, APOC2, AQP1, ARAP1, ARHGAP44, ARPC4, ATG16L1, ATG5, ATM, ATP11C, ATP2A2, AVP, AXL, BAG6, BANK1, BBS4, BCAR1, BCL11B, BCL2, BEST1, BGLAP, BRINP2, C17orf75, C1QBP, C2CD5, CACNA1D, CALM2, CALY, CCL3L1, CD46, CD5, CDK1, CDK5R1, CELA2A, CEMIP, CENPW, CHMP1B, CHMP5, CHRNA10, CIMIP2A, CKAP4, CLSTN3, CTDSP2, CXCR3, CYP39A1, CYTH2, DCTPP1, DDI2, DDR2, DET1, DHX37, DNAJA1, DPM2, DROSHA, DYNC1LI1, EFHD1, ELFN1, ENAH, EPS8L1, EXOSC3, FAR1, FGF19, FOXB2, FZR1, GID8, GLB1, GLI4, GNAQ, GPR149, GPR37, GPRC5B, GPX1, GUCA1B, GZMB, H2AX, H4C8, HADHB, HAO1, HBE1, HDAC9, HDGF, HHEX, HMCES, HMGN1, HOXA2, HOXA6, HOXC10, HSF1, HSP90AB1, HSPA1A, HSPA4, HSPA8, HSPG2, HTR2A, ID1, IFT46, IGBP1, IGFBP3, IHO1, IKBKB, IL1A, IL2, IL21, IL34, IL6, ING3, INHBA, INPP5K, IQGAP1, IRAK2, IRF3, ISG20, ITGA2, ITGA8, JARID2, KAT2B, KCNQ1, KCNT2, KIRREL3, KIT, KRT77, LCP1, LECT2, LGALS8, LHFPL4, LIMK1, MAGEB3, MAP3K19, MAP7, MAPK9, MARS1, MEPCE, MESP1, MET, METTL3, MGARP, MIF, MOB2, MRPL27, MRPL42, MYD88, MYEF2, MYH7, MYLK, MYO7A, MYOG, NACA2, NDUFA2, NDUFS4, NFATC2, NLRC5, NMUR2, NOG, NOTCH3, NR2E1, NRXN2, NSF, ODAM, OPRL1, OR11H12, OR2I1, OR51B2, OR52P1, OSTN, OVOL1, OXTR, P2RX7, PAK2, PALMD, PAPPA2, PCYT2, PDXP, PELO, PGAM1, PHOX2B, PICALM, PIGP, PITPNM3, PKD2L1, PLA2G2A, PLAG1, PLEKHA3, PML, POR, PPT1, PREPL, PRKCB, PROX1, PSMA8, PTAFR, PTEN, PTGS2, PTPN11, PTPN6, PTPRC, PTPRN, PXDN, PYGO2, RAB1A, RAB41, RANGAP1, RARB, REC114, RFC1, RGCC, RGMB, RIOX1, RIPK1, RNASE2, RNF31, RPL5, RPL8, RPS27L, RPS4X, S100A9, SACK1D, SAPCD2, SBK2, SCN5A, SCRN1, SELP, SERPINA1, SGCD, SKOR1, SLC11A1, SLC26A6, SLC7A5, SMPD3, SNAI2, SOCS1, SOX4, SPAG4, SPAST, SPHK2, SPTBN1, SPTBN2, SREBF1, SRY, SS18L2, STK3, SULT1B1, SUOX, TAOK1, TENT4B, TFPT, TFRC, TLCD3B, TLX2, TLX3, TMCO1, TMEM109, TNIP2, TRAF2, TRIM46, TRIM49, TRPV1, TRPV2, TSNAX, TUBA3C, TYR, UBB, UBE2I, UBE2N, UBE2Z, UBE3A, UBQLN2, UGGT1, VARS2, VAV2, VIL1, VRK2, WDR46, WDR54, WDR77, WNT7A, YES1, ZDHHC8, ZIM3, ZNF580, ZNF699

Column: mmc5.xlsx-h_all_v2022_1_Hs_symbols-Unnamed_617
Genes (286): ABCC6, ABLIM1, AIF1L, ANAPC11, ANXA1, APH1A, APOA1, APOC3, APOE, ARHGAP12, ARL2, ARPC1A, ATF1, ATP13A5, ATP2B2, ATP2B4, ATP6V0D1, ATP6V1E2, ATP7A, AVP, AVPR2, BABAM2, BAK1, BCL2L1, BCR, BGLAP, BMP10, BMP2, BMP8B, C2CD5, CAB39, CACNA1E, CACTIN, CAPZB, CARD18, CARTPT, CBX8, CCDC120, CCL28, CCL4, CCN1, CCNB1IP1, CCNE2, CD5L, CD84, CD8A, CDA, CDK5R1, CDT1, CEP126, CFAP410, CFHR5, CRADD, CTNNBIP1, CXCL10, CXCL9, CXCR4, CYTH1, DCBLD1, DDX42, DHX58, DNAJC30, DYNC1I1, EEA1, EIF6, ERRFI1, EZR, FASLG, FBXL15, FEZ2, FEZF2, FFAR3, FNBP1L, FRMPD4, FUNDC2, GAREM1, GCM1, GCNT4, GDF6, GDPD5, GLTP, GMPS, GNAS, GOLGA8G, GPR179, GRID2IP, GUCA2A, GZMM, H2BC5, H3C14, HAMP, HBG1, HCK, HELB, HEXB, HIC1, HIPK2, HKDC1, HMGA1, HOXA2, HOXA7, HOXA9, HOXD1, HSF4, HSP90AA1, HSPA1A, HSPA1B, HSPA5, HTR2B, ID2, IFI27, IGF1, IL10, IL1A, IL4, IL6R, IPO5, IRF7, IRGM, ITFG2, ITGA2B, KARS1, KCNH1, KEL, KIF15, KIF7, KLHL15, KLHL25, LAMP2, LATS1, LCP2, LDAF1, LEF1, LGALS3, LGMN, LIN28A, LRRC8A, LST1, MAGEB4, MAP3K20, MAP4K2, MAPK11, MCM2, MCTS1, MEFV, METTL14, MIP, MYH9, MYO1E, MYO5A, MYO9A, NDST1, NDUFA3, NDUFS5, NEDD9, NFATC4, NIN, NIT1, NKAIN1, NOTCH4, NPR1, NR1H4, NTNG2, OC90, OPRM1, OR2A2, OR51G2, OR6Q1, ORMDL1, OXSR1, P2RX1, P2RY6, PACSIN1, PAFAH1B1, PALMD, PAM, PAN2, PARVA, PCBP1, PCID2, PCNT, PCSK5, PELI1, PGAM2, PGLYRP4, PIH1D1, PIP5K1A, PLAT, PLS1, POLK, PON1, POU3F3, POU4F1, PPP1R10, PRIM1, PSMB1, PSMC3IP, PTAFR, PTPRD, PTPRN2, PYCARD, QRFPR, RAB17, RAB3A, RAB7B, RAP1A, RARG, RASAL3, RBM42, RCC2, REEP2, RHOH, RNASE3, RNF10, RNF182, RNF20, RNF31, RO60, RPL11, RPL9, RPS27L, RTN4IP1, RUFY1, S100A10, SAXO6, SCARA5, SCN1A, SCP2, SEMA4C, SEMG1, SERP1, SERPINE1, SETD1A, SHB, SHROOM2, SLC12A9, SLC17A6, SLC22A11, SLC4A7, SLCO3A1, SMARCA2, SMURF2, SOX9, SPARC, SPG11, SPTA1, SPTBN2, SPTBN4, SQSTM1, SRC, SREBF2, ST8SIA5, STK4, SURF1, TESC, TGM2, THSD1, TLR4, TNF, TRAF3, TRIB2, TRIM27, TRIM43B, TRPM5, TRPV1, TSGA10, TUBB2A, TYRP1, UBAC2, UBE2V1, UBE3A, UCHL1, UGT2B28, VCP, WARS1, WASF1, WEE2, WIPI1, WNT1, XDH, YBX3, ZDHHC18, ZFP14, ZMYND10, ZNF311, ZNF829

Column: mmc5.xlsx-h_all_v2022_1_Hs_symbols-Unnamed_618
Genes (286): ABCG1, ABI3, ACADL, ACHE, ACP3, ACTA1, ADAM15, AIDA, AKIRIN2, ALPK1, AMIGO2, ANKRD13C, ANXA3, APBB1, APOA1, APOC3, APP, AQP1, AR, ARAF, ARF1, ARFGAP3, ATP2B3, ATP6V1C1, ATRX, AXL, B4GALNT4, B9D2, BCAT2, BID, BMPR1A, CABP4, CACNA1A, CACNA1F, CALCR, CALN1, CAMK1, CARD11, CATSPERG, CCDC22, CCL5, CCNA2, CCNL1, CCNL2, CD177, CD6, CD8B, CDK5R2, CDK5RAP2, COG3, COPB2, COXFA4, CYP7B1, DCTN4, DDX39B, DGKI, DHFR, DHX33, EGLN1, EPC1, ERCC6L, FAIM, FBXO38, FERRY3, FEZ1, FGF19, FZD5, FZD9, GHRL, GNAT1, GNG7, GUCY2F, H2BC3, H3C15, HAMP, HAS1, HIF1A, HLTF, HMGCLL1, HOOK2, HOXA10, HOXA9, HOXD3, HSP90AB1, HSPA1B, HSPA5, HSPA9, HTR1A, HTR2C, HTR6, HTRA1, ICA1, ID4, IFNG, IFNLR1, IGF2R, IL12A, IL1B, IL3, IL5, IL6ST, IMP4, INO80D, INPP5E, INS, IQSEC1, ITGA1, ITGA3, JOSD1, KARS1, KCNJ2, KIAA0753, KIF20B, KIF5A, KMT2B, KPNA7, KRAS, KRTAP4-8, LEP, LGALS9, LHX3, LIMK1, LIPC, LZTS3, MACROH2A2, MAP3K5, MAPK1, MAX, MBIP, MCM3, MCU, MEAF6, MED27, METTL3, MKS1, MKX, MOK, MPP2, MRPL13, MRPS25, MTNR1A, MYH11, MYT1, NBN, NDUFS6, NDUFS7, NEK1, NFE2L2, NKAP, NMRK2, NNMT, NPAS2, NPR3, NR4A1, NT5C3A, NUCLEOLIN, NUDT16L1, OPHN1, OR10X1, OR51E2, OR6V1, ORMDL3, P2RX3, P2RY11, P2RY4, P2RY8, PAK1, PAXX, PCBP2, PCDH7, PCNA, PCSK6, PGD, PHLDB2, PIP5K1B, PJA1, PKDCC, PKN1, PLAU, PLEKHJ1, PLXNA1, POR, PPP1R12A, PPP1R3D, PPP1R7, PSEN1, PTBP1, PTPRZ1, PTX3, RAB29, RAB3B, RAP1GDS1, RARA, RB1, RD3, RFX5, RNASE6, RNF128, RNF135, RPA4, RPL10, RPL23A, RPL37, RPS6KA6, RRM2B, S100A13, S100A14, SCARA3, SCN1B, SCNN1A, SCT, SEC24C, SEMA7A, SEMG2, SENP7, SERPING1, SERTAD2, SH3KBP1, SHC1, SHC4, SIRT3, SIX4, SLAMF1, SLC10A6, SLC1A1, SLC40A1, SLC4A8, SLC67A1, SLITRK2, SMURF1, SNAP25, SNX7, SOX12, SOX8, SPRED3, SPRR1A, SPTAN1, SRC, SRD5A1, ST3GAL5, STK11, SULF2, SUMO1, SUPT20H, TBK1, TH, THTPA, TLR8, TMEM150C, TNR, TRAF5, TREML4, TRIM21, TRIM27, TRIM34, TRPC7, TUBB6, UBE2V2, UBQLN4, UGDH, UGT8, UMODL1, USP17L8, USP29, USP47, VAMP1, VARS1, VIM, VRK1, WAS, WDR19, WDR91, WNK1, WNT10B, WNT4, XPO4, YBX2, YBX3, YES1, YTHDF1, ZDHHC1, ZDHHC3, ZMIZ1, ZNF12, ZNF568, ZNF750

Column: mmc5.xlsx-h_all_v2022_1_Hs_symbols-Unnamed_619
Genes (283): ABITRAM, ACADVL, ACE2, ACER2, ACSS1, ADAM9, AJAP1, AKT1, ANGPT4, ANGPTL4, ANO1, ANO6, ANO9, ANXA1, AP3D1, APC, APLP1, APOA2, APOE, APPL2, ARHGDIB, ARL3, ASIC2, ASNSD1, ATAD3A, ATF3, ATF4, ATP5F1B, ATP6V1A, ATP6V1F, ATP6V1G1, AXL, B2M, BAK1, BCL2L2, BCL6, BCL9L, BIRC6, BMP2, BMP4, BMP8A, BMPR1B, BRSK2, C1QA, CACNA1B, CACNA1S, CACNG7, CACTIN, CALM3, CAMK1D, CCK, CCL2, CCL7, CCNA1, CDC42, CDKL3, CEP350, CHMP6, CNOT2, COPS3, CTDP1, CX3CL1, DDIT4, DDRGK1, DDX39B, DNMT3L, DUSP16, EIF4A3, EIF4ENIF1, ELMO1, EPPIN, ESPL1, EVI5, FAM170A, FBXL22, FNBP1, FOXO4, FTHL17, GAL3ST3, GJA10, GLG1, GNAT2, GNMT, GPR171, GPR35, GPR42, GPS1, GPX2, GRHL2, GRM7, GRN, H3-3A, HAND1, HAS2, HDAC1, HDAC4, HDAC7, HGF, HLA-DRB1, HMX2, HOXA10, HOXA11, HOXD9, HSD17B13, HSP90AA1, HSPA1A, HTR2A, IFIT1, IFNA7, IFNAR2, IFNG, IFNGR2, IL10RB, IL12B, IL1R1, IL26, IL4, IL6, INO80, INPP5D, ISL1, IST1, ITGA4, ITM2C, ITPKC, KCNE1, KCNE2, KCNJ14, KDM5D, KDM6A, KIF5B, KPNA7, KRTAP1-4, LDLRAD4, LEPR, LIMS1, LMO7, MAPK11, MAPKAPK2, MARS2, MAZ, MCM7, MFAP4, MFSD2A, MIF4GD, MPPED2, MPZ, MSX1, MTMR12, MTNR1B, MYL2, MYLK2, MYO18A, MYO1C, NCK1, NCLN, NDP, NDUFA5, NDUFS8, NEUROD4, NEXN, NF2, NFIL3, NOD2, NOX4, NPAT, NR0B2, NR1H2, NRDC, NTSR1, NUP43, OPN4, OR2A12, OR4F21, OR4P4, OR8D2, P2RX1, P2RX4, PDLIM7, PEBP1, PECAM1, PFN1, PI3, PIP4K2B, PIPOX, PIWIL2, PLAUR, PML, PPM1F, PPP1R2, PREX2, PRIM2, PRKCZ, PRTN3, PSEN1, PSMB2, PTH, PTPRN, PYCARD, PYGB, RAB3IL1, RAD23B, RAF1, RASIP1, RB1, RBM44, REV1, RFLNB, RHBG, RHOA, RPA4, RPL11, RPLP1, RPN2, RRP15, SAA1, SAMD4B, SCG2, SCNN1B, SELENON, SEMA4C, SEPSECS, SHC1, SHH, SIAH1, SIAH2, SIL1, SLAMF9, SLC13A2, SLC17A7, SLC1A2, SLC25A31, SLC25A37, SLC4A5, SLC8B1, SMARCA4, SNCA, SNCAIP, SOX6, SPI1, SPRR1B, SPTB, SRD5A2, SRI, STON1, STRN, SYCP3, SYT15, TAFAZZIN, TEX264, THOC6, THY1, TIPE2, TMED7, TMEM106B, TMEM119, TMEM14B, TPBG, TRAF6, TREML4, TTBK1, TUBD1, UBIAD1, UCHL5, UQCRC1, USP15, USP17L7, USP37, VANGL2, VASP, VIPAS39, WASL, WEE1, WEE2, WNT1, WT1, XIAP, YWHAG, ZC3H7A, ZDHHC8, ZFP36L1, ZNF773, ZNFX1

Column: mmc5.xlsx-h_all_v2022_1_Hs_symbols-Unnamed_620
Genes (279): ABCC1, ACP5, ALMS1, AMOTL2, ANAPC2, ANXA2, APOA4, APP, ARHGAP24, ARHGEF11, ATF4, ATG3, ATM, ATP13A1, ATP2B1, ATP2B4, ATP6V0D1, ATP6V1B1, ATXN1L, AVPR1A, BAD, BARX2, BCHE, BMPR2, BOC, CACNA1C, CACNA2D1, CACNG8, CALM1, CARM1, CCL3, CCL8, CCNB1, CCND1, CCNJ, CCR2, CCRL2, CCT8, CD177, CD40, CD74, CDC73, CDCA8, CDH1, CDK12, CDK16, CELA2A, CEP170, CFC1, CHD9, CHMP1B, CHRNA10, CIITA, CNOT3, COASY, CPEB1, CPLANE2, CREB3L3, CXCL1, CXXC1, DAGLA, DAXX, DCP1A, DDIT4, DEFB109B, DNAJB9, DONSON, DPF1, DSE, EPX, ESYT3, FGFRL1, FOXA1, FOXR1, FURIN, FXR1, GLI1, GMPR2, GNAT3, GNAZ, GPR37, GPS2, GUCA2B, H3-3B, HCAR2, HCK, HDAC2, HECTD3, HOMER2, HOXA11, HOXD10, HPCA, HPRT1, HSP90AB1, HSPA8, HSPB1, HTR2B, IAPP, IFNGR2, IFT88, IGF1, IGF1R, IL12RB1, IL2, IL22RA1, IL5, IL6R, IL7, IMPACT, INCENP, INSIG1, IRAG2, ITGA5, ITK, JARID2, KCNK1, KDELR2, KIF13B, KIF5C, KLF4, KMT2E, KNSTRN, KRTAP19-8, LARP7, LGALS7B, LHB, LHX1, LILRA5, LLGL2, LOX, MAGI2, MAPKAPK2, MARCHF9, MBD1, MMP2, MRPL18, MRPL35, MRPS16, MSX2, MUC1, MYOD1, NANOS1, NCMAP, NDRG4, NDST1, NDUFA6, NDUFV2, NEB, NFYA, NGF, NHS, NKD1, NMBR, NPM1, NPSR1, NR4A1, NTN1, OAZ1, OBP2B, OR2A1, OR2L8, OR4C15, OR5B3, OTUB1, OVOL2, P2RX3, P2RX5, PAK1, PAX2, PAX6, PDCL3, PDE2A, PDE6C, PGK1, PHIP, PID1, PIH1D1, PLA2G6, PLAT, PLCXD3, PLD1, PLOD3, PLXNA3, PLXNA4, PMEPA1, PPARA, PPARD, PPFIA2, PRKCE, PSEN1, PSG2, PSMB3, PTEN, PTGS2, PTPN11, PTPN3, PTPRC, PTX3, PYGL, RAB11FIP3, RAB43, RAB5A, RBBP6, RBM15, RBMY1B, RFX2, RIMS2, RIPK2, RMND5B, RNF41, RPL12, RPS2, RTP2, SAR1A, SBF2, SCNN1D, SEMA6D, SERPINA10, SH2D5, SHKBP1, SIGIRR, SIMC1, SKIC3, SLC1A3, SLC25A22, SLC4A1, SNX1, SORT1, SPCS1, SPDYC, SPHK2, SPN, SPRR2E, SPTBN1, SRCIN1, SRF, SRR, STAT3, STEEP1, STK33, SULT1C4, SULT2B1, SUMO3, SUMO4, TBK1, TERB1, TEX11, TGIF2, TMBIM6, TNF, TNNI3, TOX, TPST2, TRIM62, TRIM68, TRPS1, TUBA4B, TUBE1, UACA, UGT1A8, UQCRFS1, USP3, USP31, UTY, VCL, VCP, VPS25, VTCN1, WASHC3, WDR83OS, WNT10B, WNT3A, WNT5A, XBP1, YWHAZ, ZDHHC12, ZFP36, ZKSCAN4, ZNF706

Column: mmc5.xlsx-h_all_v2022_1_Hs_symbols-Unnamed_621
Genes (277): ABCC8, ACOT4, AMTN, ANXA3, APLP1, APOA1, APOB, APOE, ARF6, ARL8B, ASB18, ASPNAT, ATAD5, ATM, ATOH1, ATP13A3, ATP5F1D, ATP6V1G2, ATP7B, B3GNT7, BAX, BIRC5, BRAF, CACNA1D, CACNB1, CACNG7, CAMK4, CAPRIN2, CARD9, CCL11, CCL4, CCNB1IP1, CCND2, CD180, CD1A, CD74, CDC20, CDK1, CEACAM1, CFH, CHMP4A, CNOT4, COQ2, COX8A, CXCL2, CYTH2, D2HGDH, DCXR, DNM3, DOK5, DUSP22, DYSF, EEF1A1, ENC1, ENO4, EVL, FADD, FAS, FBXO11, FEZF2, FFAR2, FFAR4, FOXA1, FOXA2, FOXH1, FOXQ1, FPR3, GLI2, GNAT3, GNL1, GPHRA, GPX1, GRIPAP1, GRM5, GUCY1A1, H1-1, HCLS1, HHEX, HMCN1, HMX3, HOMER1, HOXA13, HPRT1, HRAS, HS6ST2, HSPD1, HTR2C, IAPP, IFNG, IFT57, IGF2R, IL12RB2, IL13RA1, IL2RA, IL6, IL9, INO80E, INPP5K, INPPL1, INSM1, IQSEC3, IRF7, ITGA7, ITPK1, JUN, KCNK2, KIF27, KNTC1, LCN15, LCT, LHCGR, LHX4, LLGL1, LMO4, LPL, LRRC10, MAP7, MDFI, MDM2, MEIS3, MICB, MLNR, MMP3, MPIG6B, MRPS18C, MTX3, MUC1, MVB12A, MYO3A, MYOG, NAA10, NANOGP8, NCCRP1, NDN, NDUFA7, NDUFV3, NEDD9, NFYB, NHP2, NIBAN2, NKD1, NKX2-2, NOP53, NOX5, NPY, NR3C1, NRF1, NTRK3, NUF2, NUP42, OAZ2, OBP2A, OR52R1, OR9K2, P2RX4, P2RX7, PAF1, PAK2, PAX6, PCDH12, PCF11, PCOLCE, PDE3A, PDGFC, PELI1, PGK2, PHIP, PIDD1, PIK3CB, PINK1, PKN3, PLA2G10, PLAU, POTEE, PPARG, PPFIBP2, PPP2CA, PRKCE, PRKDC, PRL, PRR16, PSG3, PSG5, PSMB4, PSMB6, PSMB8, PSPC1, PSPH, PTH1R, PTK2, PTPN6, RAB11FIP4, RAB13, RAB1B, RAC1, RARA, RBBP7, RBMY1D, RCE1, RCOR2, RET, RGS2, RGS7BP, RHOH, RILPL1, RMND5A, RNF150, RNF2, RNF40, RPL10A, RPL13, RPS3, RSPH6A, S100A7, SEC13, SEMA3E, SEMA7A, SENP7, SERPINE1, SH3BGRL, SHISA7, SLC10A5, SLC16A3, SLC17A6, SLC4A3, SLMAP, SMARCB1, SNRNP25, SNX2, SPOCK1, SPRR3, SPTBN2, SUCO, SUMO2, SV2A, SYS1, TACO1, TAS2R13, TBC1D24, TESMIN, THAP1, TIPE3, TMEM63C, TMPRSS11E, TNFAIP3, TNN, TPST1, TPT1, TRAPPC1, TRIAP1, TRIM39, TRIM46, TRIM54, TRPV4, TSPO, TUBG1, UBE2Z, UGT1A10, UGT1A7, UQCRH, UVRAG, VEGFA, VPS13D, VPS36, WNT7A, WRN, XPC, YEATS4, YWHAG, ZDHHC6, ZFP36, ZFP36L2, ZNF8, ZNF804A, ZNF830, ZNHIT3, ZYG11B

Column: mmc5.xlsx-h_all_v2022_1_Hs_symbols-Unnamed_622
Genes (279): ACTL6B, ACTN2, ADGRB1, ADGRD2, ADIPOR2, AGGF1, AMIGO3, ANKRD13D, ANO1, ANO2, ANO3, APOA1, APOB, APOC4, AQP11, ARF4, ARHGAP44, ARID1A, ARRB1, ATOH1, ATP2B4, ATP4A, AUNIP, AURKA, AVP, B3GNT5, BACH2, BBS7, BCL6, BICRA, BMI1, BRCA2, BRINP2, C1QB, CA2, CACNA1E, CACNB2, CAMK2A, CAMK2N1, CATSPERG, CCDC57, CCDC59, CCL13, CCL5, CCP110, CD1B, CDC25B, CDC26, CDK11B, CDK5R2, CFHR1, CHD7, CHMP1A, CLSTN2, CNOT6, CNOT7, COL18A1, CPAP, CXCL3, DDRGK1, DNAAF19, DNAJB1, DNER, DOCK4, DPP7, EFL1, FEM1C, FKBPL, FOXA2, FOXA3, GCNT4, GLI3, GPR39, GPX5, GRIA1, GSK3A, GTF2H2C, GTF3C5, GUCY1B1, GUCY2D, HAND2, HAVCR2, HCK, HDAC1, HERPUD1, HIF1A, HIKESHI, HIPK2, HMGA2, HOXB1, HOXD13, HRG, HSD17B10, HSP90AA1, HSP90B1, HSPE1, HTR1A, HTR6, HTT, IBSP, IFI35, IFNG, IFT20, IGF1R, IGFBP3, IKBKB, IL13, IL2RG, IL6, IL6R, INCA1, INHA, INS, INSRR, IRF1, ITGA9, ITPKA, JAM3, JPH2, JUND, KALRN, KCNJ8, KDM4D, KDM6A, KIF15, KLF9, KLRC4, KRTAP9-1, LDLR, LEPROT, LHX1, LMNA, LONP1, LOX, LRP1, MAP10, MAP1LC3B, MAP3K12, MAP3K13, MAP3K21, MAPK1, MARCKS, MAVS, MDM2, MED15, METTL1, MFF, MIF, MMADHC, MMP9, MPC1L, MTPAP, MXI1, NCALD, NDUFA8, NDUFV2, NECTIN1, NECTIN2, NELL1, NEUROD1, NFATC2, NFYC, NGRN, NKX3-1, NPR1, NR4A3, NRL, NRN1, NT5C1A, NUCLEOLIN, OPRL1, OR2T11, OR4A5, OR4Q3, OVCH2, P2RX5, P2RY1, P4HB, PAIP2, PAPSS2, PARD6A, PARN, PBX1, PDGFA, PFN2, PGM1, PITX1, PLEKHA1, PLG, PNP, POLA1, PPFIBP1, PPT1, PRC1, PRG3, PRKD1, PRLR, PRMT1, PROX1, PRRX1, PSG11, PSG7, PSMA1, PTAFR, PTK2, RAB11FIP3, RAB27A, RAB2A, RAB39A, RAB40AL, RAC3, RAPGEFL1, RARG, RBMY1E, REL, REV3L, RIF1, RPL15, RPL8, RPS27L, RPS7, SCARA3, SCG5, SCNN1G, SCT, SERPINA5, SERPINB2, SERPINB3, SFTPD, SHANK3, SHC4, SHISA9, SIX1, SLAMF1, SLC1A4, SLC39A13, SLC7A1, SLIRP, SMARCC1, SNF8, SOAT1, SOX4, SPC25, SPG11, SPTA1, SRC, STC1, STEAP3, STING1, TANC1, TBL1XR1, TBX20, THOP1, TICAM2, TMEM258, TPGS1, TRIP11, TUBA3C, TUBB4B, TUT7, UBA7, UBL5, UGT1A8, UGT1A9, UNC13C, UNK, VIL1, WIPI1, WNK4, WNT7B, XRCC1, XRCC3, ZC3H12A, ZNF473, ZNF518A, ZNF728, ZNF740, ZNFX1, ZYX

Column: mmc5.xlsx-h_all_v2022_1_Hs_symbols-Unnamed_623
Genes (278): ABHD17B, ACP5, ADAMTS7, AJUBA, ANPEP, ANXA3, ANXA8, APC, APOD, ASAP1, ATP4B, ATP6V1B1, AXIN2, BANF1, BBS2, BGN, BICD1, BMP4, BRCA1, BRINP3, BRSK2, BST1, CACNA1A, CACNB3, CACNB4, CAMK1, CAMK2B, CAPN2, CASQ2, CATSPER3, CCL14, CCL19, CCL3, CCN1, CCND3, CD1C, CD9, CDC27, CECR2, CENPP, CFHR2, CHST10, CHST15, CKAP5, COA6, CST7, CSTPP1, CTAGE6, CTNNBIP1, CUX1, CXCL9, DCDC2C, DCLK1, DCUN1D2, DEFB131A, DGAT2, DHX40, DNLZ, DPF3, DTL, DUSP22, ENPP7, EOMES, FAM20A, FAM8A1, FASTKD1, FBXL17, FEM1A, FUZ, GBA1, GIP, GJC2, GPRASP3, GPX7, GRIA2, GRK1, GRP, GSK3B, GTF3C4, GUCY2C, H1-7, HBD, HCCS, HDAC1, HDAC2, HECW2, HES1, HIVEP1, HNF4A, HOXB2, HSP90AB1, HTR1B, IAPP, ICAM1, IGF2, IL15, IL17RD, IL1B, IL4, IL6ST, INHBA, INSIG1, IRF4, ITGAD, ITGB1, ITPKB, KCNIP4, KCNN1, KCNN2, KIAA0319, KIFC2, LBX2, LGALS9C, LGMN, LGR6, LIMS1, LIPC, LMX1A, LOXL2, LRP8, LRRC4, LUM, MAD1L1, MAD2L1, MAML1, MAN1A2, MAPK3, MAVS, MDM4, MED1, MEIOC, MOGAT3, MRPL15, MRPL2, MSH5, MYC, MYOCD, NDNF, NDUFA9, NEB, NEUROD1, NF1, NFIL3, NGF, NIN, NMB, NME4, NPM1, NPR3, OAS1, ODF2L, OR13C9, OR4A16, OR4M1, OR5L1, OTUD7B, OXA1L, P2RX6, P2RX7, P2RY2, PAK2, PAPSS1, PBK, PBX1, PDGFB, PGAP3, PGF, PITX2, PIWIL2, PKIB, PLA2G10, PLCE1, PLOD1, POLE, PPARA, PPP2CA, PRAMEF5, PRKAR1B, PRMT1, PRNP, PROX2, PRR16, PSMB5, PSMD13, PTCH1, PTPN11, PTPRN, QRFP, RAB25, RAB27B, RAB3A, RAG1, RALGPS2, RBM8A, RBMY1J, RCC2, RDX, RELA, RHOA, RIMS3, RIPOR2, RNF2, RORC, RPL17, RPS15, SCYL2, SELENOK, SERPINF2, SETDB1, SGTA, SH2D5, SHISA8, SIGIRR, SLA2, SLC17A8, SLC1A1, SLC1A5, SLC30A1, SLC38A9, SLIRP, SLURP2, SMARCC2, SNAI3, SNCA, SNX9, SPDYE4, SPRR2A, SPTAN1, SRC, SRF, SSTR1, STARD9, STK11, STK32C, STRADB, STRN3, SULT1B1, TAF9B, TAOK3, TBCCD1, TBX4, TBX5, TCAP, TLX3, TM9SF4, TMEM39A, TNFRSF1B, TRAPPC14, TRAPPC2, TRPC1, TRPC7, TSEN15, TSPOAP1, TYROBP, UBE2E2, UBE2L6, UGT1A7, UTY, VCX3B, VLDLR, VPS37B, VTN, VWC2L, WDFY1, WDPCP, WNT10B, XRCC3, XRCC5, YBX1, YIF1B, ZAR1L, ZBTB7A, ZC3H12A, ZC3HAV1, ZMIZ1, ZNF207, ZNF614, ZNF790
